Paper: PMC7453750
Source: Rummagene, which extracts columns of genes from supplementary tables. Genes are given as human symbols even where the study used another organism, and not in the table's order.

Column: medscimonit-26-e924263.nxml--Symbol
Caption: Willebrand factor (VWF), glycoprotein VI platelet (GP6), and platelet factor 4 (PF4) (Figure 3C, **Table 4**)  Summary of hub genesSRCUBA52UBBVWFMMP9PF4GP6
Genes (7): VWF MMP9 UBA52 SRC GP6 PF4 UBB
